Paper: PMC2745760
Gene lists read by software from the paper's tables and supplementary files (Rummagene). Names were converted to human gene symbols, whatever the organism studied; row order is not kept.

Column: gb-2009-10-8-235.nxml--Gene
Caption: In general, CLDN genes have few introns and several lack introns altogether (Table **2**)  Human claudin genes and transcript informationCLDN1CLDN2CLDN3CLDN4CLDN5CLDN6CLDN7CLDN8CLDN9CLDN10CLDN11CLDN12CLDN14CLDN15CLDN16CLDN17CLDN18CLDN19CLDN20CLDN21CLDN22CLDN23CLDN24
Genes (22): CLDN19, CLDN8, CLDN22, CLDN7, CLDN6, CLDN12, CLDN3, CLDN1, CLDN9, CLDN11, CLDN20, CLDN5, CLDN24, CLDN4, CLDN18, CLDN15, CLDN10, CLDN14, CLDN23, CLDN2, CLDN17, CLDN16
